Paper: PMC8896326
Gene lists read by software from the paper's tables and supplementary files (Rummagene). Names were converted to human gene symbols, whatever the organism studied; row order is not kept.

Column: 12864_2022_8406_MOESM6_ESM.xlsx-JERSEY-Pearson_s_product_moment_correlation_coefficients_r_between_lncRNA-mRNA_pairs_in_Jersey_cattle
Caption: The results of lncRNA and coding genes correlation analysis are shown in Supplementary File **6**  Additional file 6
Genes (1791): NR4A3, IL15, STX10, HS3ST6, CTDSPL2, STX2, KIAA1217, NIBAN1, PAXX, NCOA4, EPS15, GLYR1, ZFP36L1, ISOC2, MYH14, ACSL4, RBM45, FARP1, MSN, ZNF207, FGD2, TENT2, PSMG3, PPP6C, SHD, S100A13, RETREG1, DPP8, CDC6, SCN1B, PRSS22, GARIN4, C1QB, MYO1G, C1QBP, FMNL3, RNF19A, ARHGEF10, TAB3, SLAMF6, TANK, IRF2, IRX1, ARID4B, TNFSF8, SPTLC1, CCSER2, PCGF5, PRSS23, CDC42, OLR1, ZNF792, DNPH1, CD19, ARHGEF16, PLEKHA2, SLC36A4, ACCS, IMPG2, TMED3, LYSMD3, DYNLT3, PTPN12, MTPAP, ALAD, EVA1B, TACSTD2, CYP27A1, STX6, CWC22, NFE2L3, ZNF143, IL12RB1, MAGIX, PRDM1, SNRNP25, PPIL4, STAT3, EXOSC7, MAP3K7, MIA3, KPTN, TFCP2, CHERP, VAMP5, CMIP, ARL4D, PGM2, DENND2B, CDKN1C, CHID1, CD55, BTRC, BEND5, CH25H, RUBCNL, RHOU, SCNN1D, POLI, UBE2S, PPP4R2, MAP3K1, PHLDB3, MDM2, GM2A, FBXL3, VPS28, TMOD4, IL20RA, ESR1, ZDHHC17, ZC3H12A, ZDHHC2, PPWD1, GP2, CD302, CD300LB, DDAH1, RSAD2, PTGER4, ARL15, PAOX, TMF1, MAPK12, EDF1, HNRNPR, UBQLN1, CLDN5, RASSF2, ARPC5L, RNF2, HOMER2, KDM3B, AP2S1, MRPS2, RIOK3, RPS19, TAF2, PIAS2, LRATD2, ZNF579, KRT18, CRELD1, PLEKHA5, CD2BP2, RBBP8NL, SLC60A1, MEF2B, KLHL40, DDX17, COMMD4, AREG, RNF38, VGF, EBI3, MRPL11, BID, MAP4K5, ASB11, LMNB1, RICTOR, ALOX5, VCPIP1, EGLN3, ETS2, SLC25A33, ARL5B, ANTKMT, TNS1, RIPK1, RAP1GAP2, TASL, ST7L, HAPLN3, YIF1B, CEP76, JAK2, CERT1, JAM3, FEN1, SLC46A3, NLRP3, SLC22A14, BTC, KHDRBS3, NCR3, TSPAN2, EHF, GPRC5B, GRHL1, NRG1, TFEC, ENPP3, ZBTB21, ARMC5, YIPF4, TRIM46, CCL20, GAB3, NME3, ATF7IP, PIGA, TMEM161A, LCK, PKIG, CRYBB1, CHD9, CPNE5, ALPK1, RAPGEFL1, EGR1, SLC71A1, OCSTAMP, CEP250, PRPF8, DUSP6, MYO5B, KREMEN1, CSNK1G3, GPT2, SOX10, PLEKHB1, CRISPLD2, STX1B, CD8A, GALM, ATF6, ANKFY1, SMIM3, NFKB1, NUBP2, UQCC3, FCGRT, MTFP1, WBP2, MAT2B, ATG101, EDEM1, NOP53, EMC10, PAIP2, PPP1R12A, ELL2, SPATA3, GPX3, CREBBP, CDK13, IL38, FANCE, TEAD1, TNRC6B, CYP4V2, SLC39A3, PEPD, E2F3, SNAP23, ARRDC3, ADNP, DYRK1A, SEC63, TNFAIP6, ZKSCAN1, IGF2R, AZGP1, SBNO2, LRRC38, HACD2, RHOH, INKA1, CCDC184, NECAP1, TRPM7, RNASEL, AP1G1, CSRP1, STRA8, BCAP31, NOTCH2, HDAC10, S100A14, NHSL2, SCAP, SYT17, TIMM29, CCR5, CCDC186, SOX13, CHMP2B, EXOSC5, PPP1CC, CEP85L, PACSIN3, NINJ1, HNRNPH2, VAMP2, NMI, UBA6, GFER, LRRC28, MIEF1, AVIL, CUL5, STEAP4, TBC1D8, TSEN54, TM4SF5, TRAF3IP3, SF3B5, C1QA, CHP1, CLDN4, INO80D, ARID5A, TAF9B, NXPH4, SPINT2, TNFAIP3, CEP72, IL10RA, TMEM87A, CD48, PPP1CB, ARHGEF2, SERINC5, OSBPL8, SLC44A2, VAT1L, TSPOAP1, ADAM17, SLC38A3, SAMSN1, WNT11, GATA3, SELENOW, FAM174B, DDAH2, NOS2, GYPC, ASXL2, SCAND1, GBP5, FAM20C, CPLANE2, RABIF, AIMP2, TOX4, NPEPL1, EIF4E, ISM2, NR2F6, IREB2, MYBL2, PDE4B, NUDT16, TONSL, SPOPL, SMIM1, S100A4, BHLHE40, HHIPL2, SERGEF, PSME3IP1, PDIA4, C2orf72, TYK2, SPSB3, SH2D3C, ACOX2, RABL6, PLEKHA3, PUM2, GTF2B, LIG1, ZNF830, LIMK2, ARC, IL19, ABCB11, ROMO1, CAPZA2, USP15, MAP2K5, EMSY, TNFRSF8, LRP3, PTPRCAP, MICALL2, KTN1, EXOC1, USP25, GLRX5, RNGTT, SERTAD1, NUDT7, SLC5A1, PPP1R7, PRPF38B, ZNF638, GNAQ, MUL1, C1RL, CA4, STK38L, UBD, TRADD, RRP8, TAPBPL, FOXJ2, NRBF2, VPS37A, PELI1, ERAP2, B3GNT5, SCYL2, RNF19B, KLHL15, CDC73, BRD9, DHX9, NUFIP2, FUS, SMUG1, ANXA7, STK10, YTHDF3, TOX, VAC14, UQCRQ, KRCC1, ARHGAP15, PLEKHD1, SLC22A16, ST14, ZNF706, PRKAA1, PSMD12, FBXL5, SEC24B, CD164, IL1B, TMEM135, NUP98, SNW1, STAP2, ADCK2, TNFRSF6B, LAMTOR2, TMEM171, GOLGA7, PAPOLA, TMEM229B, UNC13B, HPGD, SLC28A3, ABCD4, RBM18, PARP8, DNASE2, RPS15, NDUFB11, SH3GLB2, FRS2, MPG, ITGA9, RAB3GAP1, IFIH1, CCS, ADAM19, CARD11, PIM1, KAT6B, NR3C2, EPG5, MON2, RHOG, H2AX, TIMD4, NDRG2, CAVIN3, BNIP3, F3, PSMB10, CAMK1G, TEF, BPTF, SEMA7A, SCRIB, KLF10, CUEDC1, FAM107A, PLAU, HUWE1, TMEM33, MCC, TNFSF9, ZNF292, HSPH1, REEP6, ATP6V1A, CD40, NOTCH1, PROSER1, CLOCK, SLC34A2, TK1, CD37, CCNJ, EAPP, RAB25, FAM91A1, SELL, TOM1L1, MYO16, CDK5RAP3, TNFSF15, RAB5A, ATP6V0E1, LYST, JAK1, TMBIM1, PAN3, IFNGR1, ENDOG, ETV4, AXL, TNFRSF21, ETV3, GNG8, RBP4, SERINC1, ATOSA, IFNAR2, TRMT10C, DCP1A, MEF2A, ZNF212, HNRNPU, POLR2C, OSTM1, ABCG2, ZFY, PARD3, MED13L, SCO2, TUBA4A, DEGS1, IL17REL, PCF11, VPS54, B9D2, ABHD13, P3H3, PLB1, SP3, C12orf75, RAB5C, FBXL15, ALDH16A1, GSAP, PHF3, ITPA, MAFF, CCDC22, MYL9, VASH1, NR3C1, NSRP1, NAPRT, OSCP1, UBE2W, FGR, CYRIA, ATP5PB, MFGE8, KLHL22, ZAP70, OGT, SLC25A16, GYG2, BRWD3, DDX3X, SMCR8, LLGL2, MCEMP1, SPIRE2, C1orf35, MOB3C, SAE1, MREG, SLC8B1, SLC8A1, KCTD7, ZCCHC10, KPNA4, KIF5B, NTMT1, CADPS2, LPCAT4, TBC1D10C, SELENOK, BCL2L11, BCL7C, ACTR2, NIPAL4, CD69, POLR2A, P4HA1, CAMSAP3, KRT19, PIGR, GNAT2, PTP4A1, BCAS1, PCNX1, TSPAN17, ANKRD13D, CREB1, ENKUR, SMAD4, ZNF213, FRMD7, P2RY14, VAMP8, EML4, ZBTB41, ARSA, PAFAH1B1, BTG3, GPBP1, SMPDL3A, BCLAF3, EZH1, PATJ, C18orf32, POLR2B, CLDN1, CCL16, MAPK6, SLCO4A1, YDJC, PXN, GPAT3, SLC20A1, ZFC3H1, NBN, CLK1, TOR4A, RAB31, BTBD8, B3GALT4, RABEP2, RLIM, HSD17B12, MRPL28, CHI3L2, ZNHIT2, RAB8B, LAT, STK17B, CRK, MAGED2, ATP13A3, ACVR1B, UBE2B, PAH, DDX52, FUBP1, SHROOM1, YPEL5, ZNF148, EEFSEC, KYNU, TMIGD2, MAPK4, NFIB, OSCAR, OVOL2, PIN1, KCTD12, TBCB, LDHA, ATF1, PAPOLG, TMC5, KRAS, RNFT1, LIN7C, TMEM125, RAD21, HBEGF, WWC1, FNDC3A, TRIM2, CLDN3, SHROOM4, CNOT6L, WIPF1, SRRM1, PLPP2, NELFB, MCM3, LYRM4, ATP11A, ASAP1, CNOT12, IRAK2, RPS29, ARRDC4, ZNF507, PLAGL2, BAZ2A, KMO, CD8B, SPINT1, CHSY1, RNF111, A2M, S100B, VEGFA, NCF4, MSL2, CLTB, MCF2L2, ZFYVE16, CCL22, XRN1, TCN1, MXD3, BMPR2, DLC1, WASHC4, LTB4R, ERO1A, SBNO1, PMM1, MYSM1, PHF12, SLC5A9, KCND1, PIK3CG, MUC1, WDR91, GYS1, ELOC, IFRD2, SLC25A21, ABHD11, DCTPP1, GPR4, CCR3, PPP1R3B, PIDD1, BNC2, GABARAPL1, MRPL18, KAT6A, FCRLA, SUPT5H, ABHD2, EYA3, BRAF, TSPYL1, VPS13D, ADPRS, BTG1, MRM1, UAP1, CLPP, BACH1, TAPT1, LCP2, HEBP2, CDK18, RAC2, B9D1, TFF3, IFNAR1, ABHD12, MRPL24, SLC35H1, AOX1, RAB13, SLCO1A2, IL6R, KRT24, HACL2, DEUP1, VARS1, RELA, PIK3CA, B4GALT5, KBTBD2, SLC29A1, REXO4, CNOT4, AP3M1, KANSL1L, ATP9A, NXT2, FHL2, ANKRD22, TRMT61A, IL2RA, WDCP, COPE, GRAMD1C, POR, TFE3, CSNK1A1, AP1M2, NXT1, NUDC, VTA1, RBBP6, TRMT1L, SLU7, NFKBIL1, SRRM2, PPP1R14A, SEC31A, ABCA6, ELMO3, CNOT7, SYNE4, WFDC2, NKTR, MYNN, KDF1, KCNC3, PAXBP1, HIVEP3, AGO4, RAP1A, FAM114A1, ZFP36, QSOX1, SCAPER, UFSP2, TMEM141, DNAJB9, GPAM, ZNF200, YIPF5, EIF4G2, H1-0, TAB2, IRX5, AGO2, NEK11, GCAT, DAGLA, ARF5, DOCK11, PFDN6, CLIC1, ACTN4, GBE1, CKAP2L, SNAPC1, LTC4S, SLC25A4, MCM2, TIPARP, IER3, SEMA3C, SAPCD2, SEL1L, TDRD7, RAB7B, SPTSSA, EIF4A2, ERP44, POLE4, PTPN2, CEP192, TBC1D23, TMEM184C, SPAG1, KPNA1, ETF1, DTYMK, BATF3, PSMG4, KLHL8, B3GAT3, UBE2D1, BLTP3B, APEH, SMCO4, APPBP2, SF3B1, ELMO1, TMEM106A, BIN2, CD274, SLC39A11, PTGS2, PEAK1, GAPT, LGALS1, CLTC, MS4A14, SPSB2, USP3, WIPF2, ADIRF, IFI6, THOP1, USP33, FNBP4, MS4A8, ANXA3, EOGT, TNIP1, BICRA, HSPB6, ATP5MC1, NABP1, SYNJ1, CEMIP2, PTEN, FLOT2, LEMD2, CSRNP1, ESRP1, SGPP1, HSPA1B, SLC25A29, ZNF641, PRF1, GTPBP2, ANTXR2, MAPK13, TBPL1, EPB41L4A, IL36A, PPP2R2A, PTPN18, PRMT2, SH3RF2, GALC, TEDC1, TINAGL1, NDUFS8, HNRNPK, SPATA2L, CCL4, ARFGEF1, ZFHX3, COPRS, IL4R, HSD17B10, ADRB1, VIPR1, KMT2D, ZXDC, IVNS1ABP, MRPL40, SMAP2, UPF2, SEC62, CSPG4, EIF1, RAB18, MSMO1, VCAN, IPMK, MGAT4B, DDX6, SORL1, RASA2, TFAP2A, N4BP1, ADNP2, SLC23A2, SHISA4, NUMB, RNPEP, PHGDH, STARD10, WAC, CYP51A1, TRAPPC5, NBR1, AKAP13, APOE, CDCA3, IRAK4, TMEM160, RCOR3, MOB1A, LIMS2, CPSF7, VILL, CD5, MVB12A, NAB1, ZBTB44, GCFC2, EFHB, BOP1, SAR1A, TMPRSS2, PLXNA1, CDC42EP4, STX11, CLMN, ABCG1, RPS9, TAFA5, PTAFR, RUVBL1, EMID1, CUL3, TRPS1, BLVRA, RAB21, SON, CD68, ACTR3, ERBIN, PICALM, TPPP3, CMPK2, UNC119, ABCA13, TAOK3, INSL6, CALM1, STOML2, NDUFA10, NOSTRIN, OXR1, GOSR1, CCDC124, ZNF800, NDFIP2, RASGRP4, SLA, SELENBP1, GRPEL1, IGFBP4, PSEN1, FAM185A, ELN, GSTP1, HPN, RPS6, CENPM, WSB1, BST1, HLF, THEMIS2, DIXDC1, DDRGK1, AP1B1, PCBP4, DSP, BDP1, MAPK8, SMIM12, MVK, AOAH, CLK2, P2RY12, RNF139, BIN1, SF1, NMUR2, FUOM, RC3H2, GPR68, SH3BGRL2, DHRS9, FSCN1, ELF2, TBC1D4, TMEM147, MRPL46, HSDL2, B4GALT1, DNLZ, PRKCE, ADGRF1, TET2, PDHA1, NXN, TXNRD2, SH3PXD2B, KDM4A, COMMD1, TGM2, NLRC4, RNF215, RAB5B, CGN, RHPN2, SETD5, STAU1, CCNT2, EMB, ROCK1, PIAS1, IL18, TRIP12, ZNF227, DAZAP2, RSF1, NCEH1, UGP2, ZNF444, ZFR, CCRL2, NDUFS7, JMJD1C, SCAF11, BSPRY, UQCC5, SAR1B, RUFY4, HLA-DOB, GCA, FNDC3B, C1QC, FAU, ZNF385A, HBP1, HIPK1, PEMT, RIT1, NUDCD3, MRPL41, PRKCZ, NENF, TGFBR3, ITPRID2, API5, TRAF6, CREG1, PXK, TMPRSS3, SC5D, QSER1, CHRNA1, SLC25A19, PHF1, SNX3, KIDINS220, NTHL1, BNIP3L, CBLL1, GPR155, SNX18, EFHD1, STRN3, TBC1D9, S100A2, ARHGAP5, BCLAF1, TTR, NIPBL, IL1R1, TECTB, DNAJC13, AQP9, CITED4, LALBA, TMEM156, IKZF1, THAP5, BAD, ZHX2, PREX1, GAPVD1, OLFM4, MED13, CACFD1, CARD9, TFB1M, UBR1, PPP1R3C, BOD1L1, LYZ, SUCO, SAMD9, SNIP1, CCNL1, TIMP1, CRISP3, ASH1L, UBE2G1, LDLR, SMAD5, PPP1R35, PDPN, CDK5, PGLS, ARL2, ME2, E2F2, CCL24, DNAJB13, ARL10, LITAF, SERPINB5, NIPAL2, PSMC6, JOSD2, ZEB2, RALGAPB, TPGS1, SIRT1, CHAF1A, SNN, LNPEP, POMC, EFHC1, CCNI, RCOR1, LRIF1, CDA, LBP, AK3, CCDC28B, RYR1, VEZF1, IL9, TUBB4B, ATP2B1, MORC3, FBXO38, R3HCC1L, MAP3K8, POLR2F, ZBTB48, PPP1CA, TBL1XR1, NEO1, FYB1, AZIN1, RABAC1, IL22RA2, LPO, FOSB, DCAF12, NDUFV1, TRA2A, HMGCS1, YTHDC1, RNF13, KDM3A, DHX8, TCEA2, TLE3, FCRL6, KCMF1, NR2C1, NLRP12, LYPD2, ZMIZ1, REM2, SRPK2, FGFBP1, LRCH1, GDPD1, COL9A1, EIF4G3, GPRC5C, CLEC3B, NKG7, CD53, ARHGAP31, ZP2, RXFP4, GPR183, GTF3C4, ATP5F1D, PAQR3, AFTPH, SLC39A8, FIBP, CASP4, CYTH4, EEPD1, ETV6, USPL1, SH3D19, IRF2BP1, COL6A3, TM4SF1, RBM43, ARSG, TM4SF18, SIVA1, BDH1, SLX9, TP53RK, GCK, CARD6, SLC30A7, CEP350, OLFML3, VCL, UBR2, TNKS, SLC71A2, CCDC146, JUP, SHOC2, TMEM167A, IL7R, IGSF5, OSBPL10, EXOSC4, PRKCB, SDC2, GDPD5, AEBP2, GPR84, CA8, DAB2IP, FERMT2, EMP1, ZSWIM5, DLG3, EDN1, DNAJC12, MED30, JAG1, SLC2A8, CRYL1, PRKG2, CCL2, TPRA1, SLC2A4RG, TARS1, CYC1, CWC25, NHLRC1, NEK6, NDUFS6, MIEF2, RSPRY1, ZBP1, TRIB1, TUBB6, ACOT8, RSRC2, BBLN, BAZ1A, ERO1B, SELPLG, DPYD, DPH6, RASEF, CZIB, SLC40A1, DAPP1, SLC35A3, POLR2G, ACADS, STX7, SAYSD1, CRTC3, ERBB2, CBL, USP9Y, ETNK1, SCFD2, REX1BD, COMMD9, C2CD4C, ZNF263, MATK, PHACTR2, TRIM56, PIK3R4, MYDGF, REL, CENPC, ACOT11, PTPN1, AKIRIN2, SYPL1, EHHADH, SACK1F, F5, CALCA, BLVRB, EGR2, TPD52L1, TMEM186, ADGRG3, SGO2, NFKB2, WDFY3, SLC13A3, TUBB2A, CHMP4A, MAPK8IP1, CCL17, POLB, TM9SF2, CPB2, NECAB2, PYGB, KCNK1, IL1A, GGPS1, MRPS34, CDC42SE2, DENND10, NT5C2, PUM1, RB1, KCNN4, PHIP, AQR, PRR5, MRPS21, SMARCA5, MYLIP, P3H1, CRABP1, PYCARD, TBL3, GRB2, ZC3H13, ZSWIM6, ZHX1, BLZF1, RBM22, FOXN2, CXCR4, SPC24, SH2D7, PLA2G7, ENPP5, RCHY1, IL37, MYO5A, CDC42EP1, NYX, KLRG1, VPS26A, ATP11B, PJA2, TAOK1, GSS, HMGCR, SERPINE1, NAMPT, GRWD1, AUH, HSPB1, N4BP2, C9orf72, RAB15, TMEM41B, IRAK3, CLIP1, GRAMD2A, TIAL1, CD3E, RPS28, UBAC1, TMEM87B, LY6D, NF1, AP5B1, PBX1, ALCAM, ING3, RAPH1, UBE2G2, ARID1A, PIP5K1A, LRRC1, VAV2, RESF1, RAP1B, WDR26, MID1, NFAT5, FEM1C, UTP6, TRMT2A, IL27RA, CPPED1, CDON, TEC, SHF, DUSP1, IGSF6, ASCL2, TPM2, PCMTD1, SLC16A12, SSNA1, RETN, CAPZA1, SENP2, FOXJ3, AKIRIN1, HOXB9, GGNBP2, CCR7, INTS10, PPP1R16B, PRPF19, METTL22, SLC7A4, PPP1R15A, IFI44, HSPBP1, FBRS, WWOX, SLC35A5, GOLGB1, ALKBH7, NRIP1, VEGFC, ZC3H7B, QDPR, SH3GLB1, FDX1, STXBP3, UBAP1, KSR1, LGALSL, NLE1, CKB, TSPYL4, SOCS3, MARF1, GSTM3, LPGAT1, PXDC1, CMTM6, UBR5, OPA3, AGTRAP, SWT1, NCOR1, NAIP, MBNL1, LPCAT2, SOWAHD, LAMTOR3, TLR4, FOS, SCN2B, HHATL, ANP32B, PPTC7, CREB3L1, SMG1, GUCY1A1, NRARP, SIK3, MYRFL, DHRS13, SKIL, FOLR2, IRX3, RIC8A, SCNN1G, TC2N, FASN, CBX8, MS4A7, NUP155, MAGI1, SNAI1, CSF3, AMPD3, POLR2K, PLEKHM3, NMRAL1, SF3B6, PNPLA8, LY6E, CLK3, ARFGEF3, GALNT11, HMCES, CAVIN1, MED12L, CERS6, ENGASE, UBXN1, COA3, ARFGAP1, ZNHIT1, ISG15, TMEM131, KRT7, PLRG1, BICRAL, SMARCB1, COMMD5, SDCBP, ANGPTL4, CCDC112, PYCR3, TP53I13, FGG, LYN, GTPBP1, NIN, NUSAP1, FAS, DOHH, GAS6, FBLIM1, SCARF2, BTAF1, CTSW, IL6, COX17, TMUB1, ABHD8, G0S2, SH3BP4, NDUFB7, PTGDS, FOXO3, MCRIP2, EREG, PRMT6, LRCH3, HPSE, THBD, RARRES1, MSMB, SAV1, TRIM36, EPC2, RANGAP1, GP1BB, SUCNR1, SNRPD2, ELF5, FLT3LG, HERC4, WDR6, CDK10, ANKRD12, SPNS3, ZBTB42, CDK7, NCR1, RAP2C, PRPF39, RGS18, CSF1, NCOA2, COX7A1, DPY19L3, PSEN2, PRRG2, ADI1, PROM1, DIP2B, B4GALNT3, RBMS1, EPB41L1, TBCD, TACC3, DDT, THAP3, PSTPIP2, SCN4B, SLC27A6, GNB1L, TMEM176A, USF3, RUNX2, SEC22B, WAPL, CCR2, ATAD2B, UBE2H, GATD1, PLEKHB2, H1-10, CHD1, ELF4, MRPS26, RRAD, SLC16A6, NFIL3, MEF2D, SLC1A1, FADD, TLR2, TBK1, DBNDD2, CORO2A, EEA1, ACOT7, SUSD2, BCL9L, PPIB, HIP1R, AGAP2, LGR4, POLR2L, MKNK1, JUNB, MAN1A2, CCL8, BEX5, RNF11, ELOVL5, ELF3, CYSTM1, PRXL2B, MUC15, ASMTL, ZNF326, ARHGEF6, KIAA2013, DECR2, FFAR2, PHPT1, RFX7, PPP2R3C, CD320, NFKBIA, PNRC1, PARP10, NOSIP, KCNJ2, VWA3B, MRPS5, UGCG, MPV17L2, SPRR3, NELL2, AP2B1, CCL5, RUNDC3B, PROX1, SDHAF1, PRPF38A, VDR, FUT7, RAB11FIP2, STAG2, TCIM, ATP11C, GNAI3, FXYD6, LRRK2, DMXL2, FCHO2, FBXO9, NEBL, MRPL9, PAFAH1B3, MYD88, CASS4, QTMAN, MAPK1IP1L, LIPM, C2orf80, SDF2L1, SYAP1, DENND4A, MS4A3, PRNP, ADA, CYP27B1, EVI2B, YES1, PDCD1, DNER, ASXL1, ATP6V1C1, PPBP, SOX4, SLC38A2, NDEL1, BBX, HSPA13, ZCCHC8, ZNF644, BANF1, QKI, KIFC1

Column: 12864_2022_8406_MOESM6_ESM.xlsx-KASHMIRI-Pearson_s_product_moment_correlation_coefficients_r_between_lncRNA-mRNA_pairs_in_Kashmiri_cattle
Caption: The results of lncRNA and coding genes correlation analysis are shown in Supplementary File **6**  Additional file 6
Genes (1635): PDCD6IP, HS3ST6, FARP1, RPS9, H2AC17, TCIM, PPFIA1, RAMP2, PLCD3, C1orf210, FYB1, FLT3LG, RND3, GNS, BICDL2, EPN2, SH3BGRL2, DAZAP2, CMKLR1, SLC34A2, TACC2, CUBN, PRKN, ID2, CD4, MYC, LTB, WDR7, CAPSL, PRXL2B, FADS3, CDC42SE2, SRD5A1, TFF2, SNORC, ITGB5, COL25A1, ZXDC, NDRG1, IL16, TRIM68, MRPS34, GGT7, TCEAL8, CD164, CLDN1, B9D1, EPB41L5, UQCC5, TSPAN19, FGFBP1, GOLGA7, NCF2, MRM1, TBC1D10C, AKT1S1, PDXDC1, IFI6, COL9A1, RETREG1, RGS10, SNX12, RXRA, FZD4, TIMM8B, CDK5RAP3, PLAC8, CREB3L1, MAPK8IP1, SIVA1, CTSB, GAMT, SCNN1G, GRK3, HHATL, NCOA4, P2RX3, CALB1, LRP3, GRHL3, ECI1, FAM114A1, ZFHX3, STAP1, ERGIC3, MYL9, EEF1B2, GADD45GIP1, MCEE, STX10, DPH7, DNPH1, CTF1, EXOSC4, PODXL, SPNS3, BCAS1, ATP1B3, TCAF1, KLHDC7A, CD247, GNA11, TNFRSF6B, TNFRSF21, UCP2, CCL4, NFATC2, EHHADH, MYDGF, SHROOM3, SERPINC1, HSD17B7, CXCL12, OCLN, KHDRBS3, SPINT2, RNF111, HARS1, KLF15, ABLIM1, DSE, TIMM22, FCAMR, IRX3, CCDC160, CX3CR1, SYNE3, KIF26B, MVK, PTPRT, GCHFR, MKS1, ESR1, TMEM25, GAS6, ATP6V0A1, MS4A7, KRT80, S100A10, ALAD, SNCAIP, AGRN, LGMN, CD5, RNF38, TNFAIP8, GGACT, IQSEC2, COX19, PLD3, GNPDA1, TMX3, HYKK, SLC22A16, VAV2, IL33, RPS19BP1, C15orf40, MRPL24, PLCD1, NUP210, EML6, GRAMD1B, EFHB, MYG1, C9orf72, ATP6V1C2, STN1, RABIF, LRRC66, GORASP1, SERPINE2, LPO, OLR1, IFRD1, PHACTR4, AAGAB, ZBTB2, PEX11B, HHIPL2, ALS2CL, GRAMD1A, MREG, COMMD7, SRXN1, FCER2, CTNNA1, ITSN1, CCNT2, RHOG, SPRY1, RPS19, LIPH, C1QTNF1, EPC2, CAPG, UQCC3, COPZ2, THBS1, GLRX5, MYOF, RICTOR, FCMR, SERPINA1, SH3TC1, NES, DENND11, MAP3K13, CKS2, POMK, SMOC2, PPP1R35, SAYSD1, CYBA, PLOD3, FTH1, ZNF385A, ARHGEF7, MRC1, KCNK1, NR3C2, CTSC, PRKD1, FAM174B, P4HA1, CAPZA1, PCBD1, ANP32B, ANXA6, METTL27, RNF139, LAPTM5, PRR15L, KLRK1, PARVG, TP73, B3GNT7, C1orf198, VSTM2L, CORO1A, CCDC170, DAGLA, CTNND1, SUGCT, TTC39A, PRKACB, CD48, GCFC2, IDH2, C1QA, PPP1R7, PSTPIP1, HM13, CTSA, HACD4, CSF1R, ZBTB7B, IRX5, FAM234B, KAZN, BAD, ADAMTS8, NDRG4, RCN3, OSBPL10, TIAL1, ADGRF1, LAMP3, ARPC2, GPR68, LEF1, CHID1, NOTO, RPS28, GPRC5C, F11R, TMEM219, PHLDB1, SLC67A1, CBX4, FAU, LIMK2, SLC6A12, SPN, FAM241B, VTA1, SPOCK2, BID, VWF, LRATD1, ISOC2, ATP11C, CD59, SYNJ2, GPD1L, ADGRV1, DNASE2, UACA, MYO1E, TFAP2C, FADD, RAPGEFL1, HDAC10, CNTFR, DDIAS, WSB1, TNS4, STBD1, RIPK4, SLC23A2, ELF5, PKM, QDPR, PTPN14, ACOX2, SPR, FKBP15, S100A14, CCDC28B, CDCA7L, ARHGDIB, PHPT1, MADD, UQCC4, WNK2, ARHGAP24, GRAMD2A, CRYBA4, GNG12, RDH13, SOCS6, AP1M2, VAMP8, QSER1, SH3GLB2, GGA2, MRPL36, CACHD1, KRT19, ASF1B, SNX9, PRICKLE1, SPMIP5, RBP4, RNF19A, CZIB, PKD2, PPP1R3C, DOCK1, UBD, ACKR3, CD53, FCSK, MRC2, RAB13, TTC23L, MGME1, STRIP2, SLC38A2, DPYD, PHLPP1, SLC25A21, LDHD, TMEM186, PATJ, TAGAP, SHROOM1, NUPR1, LRATD2, CYP2S1, FAM229A, CCL2, RFX7, FAM107A, TOR4A, TECTB, RAD1, BCL2L14, CRISPLD2, MOB1A, ARHGEF6, PLCE1, PRKAR2B, PTPN21, SERPINB5, CGA, OAT, NOTCH4, KIF1B, TNFAIP3, TFF3, CLTB, AGO2, BSPRY, LIPA, SLC28A1, LONP2, GSTK1, NAPG, ENAH, NFIB, CDKN1C, THRB, TAMALIN, BEX5, EHD3, VEZF1, PC, MMAB, CCDC61, PLA2G7, ORAI1, TBC1D14, LRP4, FAM222A, SLC25A29, CD79A, SLC44A3, WWC1, UGCG, KCNK5, LPGAT1, EPM2A, PPARG, MRPL52, C3orf52, TNFSF8, EGR1, RPL13, ATP6AP1, GRN, STT3B, AP1S1, SLC10A6, PRF1, PID1, HERPUD2, PRRX1, LYZ, LY6G6C, DHRS13, CD68, CD7, TBC1D23, CAV1, SOX10, EFHD1, AGFG2, RPS29, PAFAH1B3, PGM2, LYPD3, EVA1B, PLEKHA2, NUDT2, FYN, DYNLL2, SFT2D2, ARMC9, ASAP3, KASH5, CENPB, MAP7, EXOC6B, PTAFR, SLC38A3, CCNL1, PARM1, PPP1R37, PLEKHD1, ZNF185, ARSI, EBNA1BP2, ATOSA, PEAK1, TNFSF15, LPXN, REL, RNPEP, TINAGL1, FNBP1L, MAGED2, ALG14, CPM, ARL4D, BCKDHA, TOM1L1, PMVK, CA8, CAPN6, LLGL2, TAL1, EMID1, TMEM102, RHOBTB2, ARHGAP5, ARHGEF5, TUBB3, NFIX, INPP5D, IL21R, BARX2, DSC2, MXD4, QSOX1, DNASE1L2, MGST2, ARSB, DDR1, IFNAR2, CTLA4, PTPN18, CA6, RSPRY1, EPHB3, ZNF280C, MTHFR, CAMKK2, CDH4, MRPL41, SLC28A3, CCDC69, SFXN5, GPRC5B, WDR83OS, ERBB3, REX1BD, ABCC1, SDHAF1, PALMD, C1QTNF5, CGNL1, TPX2, CTNNAL1, ADARB1, IFI35, ISOC1, ATP5F1D, HES6, UBL7, C1QB, DNAJC12, ANK3, FUBP1, TRIB2, TRPM8, KLHDC8B, CCSER2, BLVRA, KCTD12, CECR2, CCL28, CDH1, SRGN, AKNA, RASGRP1, ABHD17C, GMFG, LBP, BLNK, EMP3, JAM3, ENTREP1, CACFD1, EMB, MERTK, TALDO1, ITGB7, DDAH1, MROH6, ERO1A, TMEM50A, RAI14, CALCRL, CD3G, B3GALT6, ZNF184, ISG15, BICDL1, SPACDR, MAPK12, CD74, H2AX, ATP9A, VDR, REPIN1, PRDX4, ANXA1, SGCA, SPART, SMIM1, CDC42BPA, SEC31A, KLHL40, CD2, ATP2B4, MTHFD2L, FHL1, NAA38, P2RY8, PACSIN3, ANTKMT, SGPL1, LAMC2, HAPLN3, PTPRK, DHRS1, IL1R1, WWC3, MRPL40, MINDY1, TEDC1, CALY, ME1, CAMSAP3, NUSAP1, GATM, ZNF707, CES2, IGSF5, NOSTRIN, SOX13, BCL2L15, AOX1, RDX, COMMD5, C8orf33, SCP2, VLDLR, DHRS7, CITED4, PALM2AKAP2, TOX, COPRS, LDAF1, HLF, ACSS2, TMUB1, CDC42BPG, GPT2, ENC1, ASB11, UBE2S, MAL2, MLLT3, TRIM2, HES2, SNRNP25, FBXO10, PRXL2A, IL34, TGM1, CTDSPL, TAB2, SLC5A6, NDUFS6, NCOR2, DGKH, ATP2B1, PYCR1, ABCG2, RABAC1, STARD13, PARD3, PIAS1, CD3D, NCR3, CLEC5A, FZD5, GBE1, CAVIN1, AGPAT1, GNPTAB, DSP, RORC, F2R, LRRC2, CPT1A, H2AJ, ATXN7L3B, RASEF, ARFGEF3, TRAF2, RNF145, GLCCI1, CENPE, RAP1GAP, DGLUCY, ITK, GNRH1, PRR5, ASAP1, MBNL1, PLIN2, IDH1, TIMM29, AFAP1L2, KREMEN1, VPS36, SLC1A3, CDK7, MACC1, NSMCE3, GM2A, C2CD2, IL17RC, CTTNBP2NL, ROGDI, ITGB2, BLOC1S6, ARHGEF28, STAP2, POLK, MROH2B, SPAG1, CCDC102A, ST6GAL1, RNF43, GPR137B, PKDCC, KLF9, ERP29, CCN5, RAB25, EDNRB, TENT5A, PDE4B, PPIA, LCP2, FABP3, RPS15, SAPCD2, UGP2, MID1IP1, MMP19, DBNDD2, SLC41A1, TSKU, CHMP4A, SHISA5, CYP11A1, ZNF213, TJP1, SH2D2A, DNLZ, FAM181B, KIAA2013, SACK1F, IL7R, PLEKHA5, TM4SF5, MICALL2, HOMER2, SCAND1, DUSP23, SNX7, GPANK1, NME3, ATP6V0C, CBLL1, SPSB2, SPRYD4, RHOBTB3, ARHGAP32, TRIM46, PPFIBP2, CD83, TEKT2, PRKCZ, EFS, TUBB2A, SORD, NOSIP, DHRS7B, TLR7, SLC1A2, ALDOC, RUNX2, ZNF444, POLR3K, PRSS23, S100A12, LRRC25, SH3RF1, METTL22, STARD8, CD300E, SLC7A8, SYTL4, PAM, CTDSP1, JUNB, CTTN, ITFG1, ARL15, LRRC1, PSMB5, GAB1, UCK1, DENND6B, AMOTL2, SGK1, ASCL2, PIN1, NDUFV1, TBPL1, DSG2, TANK, GSS, SLC39A14, ARHGEF16, IFT46, CLINT1, FNBP1, ARHGEF40, GNPTG, AREG, MAGI1, DLG3, DOCK4, CDKN1A, FERMT2, RUNX3, PEX11G, MAP4K1, LHFPL2, LRRC28, DDRGK1, MPZL1, EIF4EBP1, HEG1, G0S2, TP53I13, TOR2A, UBA6, RNF122, NPPB, USP6NL, FAM120B, PTHLH, PDZK1IP1, NUDT22, MPC2, SELENOM, RAB34, TOP2A, ADGRA1, VASH1, TRIM10, PIN4, PTPN12, GPAT4, TACSTD2, CCDC107, B3GNT6, OVOL1, TIE1, IL2RG, RUSC2, CDKN2D, DENND2B, LY6E, PRKAA2, NCEH1, CLDN23, SDHAF4, TMEM232, C6orf132, CHST2, HDHD3, CCL5, HSD17B11, HACD2, SLC5A1, PIGR, VSTM1, SCIMP, PSMB10, FN3KRP, PKP2, JOSD2, NDUFB7, IFRD2, RGMA, MALL, CFAP410, MRTFB, RHBG, CPLANE2, SH3BP4, MPV17, NAXD, PEAR1, KCTD14, H1-10, EMC10, SMAD5, RASSF4, VAPB, SLC27A6, SYTL3, AIF1L, PSMC3, CCN1, DHRS3, TRIR, CHD1, TAOK1, NUDT16, LPIN1, IL17B, CSRNP1, RHOU, ADI1, ZNHIT2, NUBP2, FAM3C, NRBP2, SYT17, CFAP36, CADPS2, AXL, SCN1B, GRHL1, XRN1, S100A11, GPAM, PLP2, DPP10, RBMS1, CLEC3B, S1PR1, CCR7, CLMN, SIT1, PHLDB2, ZDHHC2, PHLDB3, PEBP1, BGN, ERP44, DMXL1, PAQR8, ADGRL2, RESF1, NCKAP1, P2RY10, PML, LMO1, PHB1, PER1, SLC24A3, CEP170B, DUSP3, GRB10, SEC62, CHN1, ENO4, ZC3H7B, NAPRT, CXCR3, ACCS, RIMS4, MYOM1, RALGPS2, PPIF, HOOK2, N4BP3, ENDOG, SLA, BDH1, DMKN, TC2N, TEF, RBBP8NL, MUC1, KLF4, IDE, TIMP2, EEF2K, NIPAL2, SH2D4A, RAB7B, SH3BP5, P3H3, GCSAM, PLEKHA4, SLC37A2, SLC5A9, RASA3, MRPL9, FASTK, FBXL19, CRISP3, EYA2, RUNDC3B, SERTAD1, P3H2, TRIM7, TSPAN11, ALDH1A1, MXRA8, PLEKHA7, RASSF6, CDH24, MTAP, CUEDC1, SFXN3, CACNA1H, MAPK11, TMEM150C, DCXR, SCRIB, POU2AF1, FAH, GINS1, SLC9A9, TM4SF1, ERBIN, POLR2L, HPGD, GZMM, GATD1, HIC1, GNG2, AGR2, PHYHD1, TFPI2, HDGF, PGCKA1, CCDC91, TSPAN15, SPRY2, SMAD1, RP2, RASL11B, MRPS26, FBP1, TCEAL1, MRTO4, ECE2, OSBPL1A, SLX9, RHPN2, ERCC6L, SMARCA1, RAB15, PIM3, AIMP1, PABIR2, GPR155, SACK1H, EXOSC7, MRAP2, GYPC, STARD10, CARD11, ADH5, IGFBP4, CD163, TMEM245, NOP53, SYNDIG1, CKB, TSR3, RNF208, ECHS1, NEDD4, S100B, DPYSL2, RCAN2, ENPP1, REEP6, LGR4, DPY19L1, ADSS1, CAPN14, CD320, CDC25B, PLA2R1, TMEM184A, MUC15, LAG3, MBOAT1, TRAF3IP2, SLC40A1, FBLIM1, DUSP11, CDC25A, GNAI2, DUSP2, PHF12, SLC25A24, RBFA, EPS8, MAPK1IP1L, MYO10, CREB3L3, RNASEH2C, LTF, APCDD1, TPGS1, SHOC2, TEAD1, PIK3IP1, WDFY3, CTPS1, ZNF800, MAML3, CGN, ZNHIT1, USP54, KIF16B, LTBP2, NFAT5, ZEB2, GPNMB, VWA5A, SDF2L1, IRS1, NUDT16L1, SLC1A1, TFEC, DHRS11, TMEM121, EDF1, TMEM26, TRAF1, GCK, SEC16B, RASGEF1C, MSL2, GPR171, EPHA2, LNP1, FAM177A1, SIL1, SELENOW, IL11RA, IDS, PDK4, SCPEP1, CCR9, GRK4, DDT, SHD, PPP1R9A, RAP1GAP2, FHOD3, HCRTR1, SCARA3, OPLAH, TBL1XR1, CNEP1R1, NLRP1, ZNF641, ABLIM3, EGFR, CCL22, C1orf115, DTYMK, KANK1, SYNE4, SCARB2, MAGIX, AHNAK, KLHL42, GNA15, GPKOW, LCK, MCC, MARCKS, MSMO1, SLC37A1, NDST1, FBXW9, PTPN7, SLC44A4, SH3PXD2A, AZGP1, THAP3, LGALS3, HS1BP3, SPRED1, MCRIP1, ARL5B, GIPC1, SLC29A1, TOMM7, RCSD1, GFUS, ADORA2A, TBC1D8, NEO1, HR, MAPK13, EEA1, RGS3, RPP25L, UBXN1, NFIL3, ABCD1, DEUP1, PFKFB2, CCNE1, ATF6, IL27RA, TDRP, CHMP2A, UBL5, MAP1LC3A, MMP15, AQP3, LY86, HTRA1, FBXL15, PLS3, LAT, PRKG2, DHRS12, KCNAB2, GUCY1A1, MAPRE2, EPS8L1, ARHGEF17, RGS1, YPEL3, OVOL2, IDUA, GNAQ, HNMT, MID1, KIF22, CD28, NHERF2, CPQ, SP3, PMM1, WASHC5, TFAP2A, CHCHD6, LDHA, TPBG, ECT2, ROMO1, UBXN6, HBB, SLC35A5, RASAL1, HSPA6, SLC30A2, MARVELD2, PAXX, PKP1, CAND2, PPP1R3E, ARL4A, WDFY4, FOLR2, PPIB, RAB31, RAPGEF5, TMEM160, LYPD5, VNN1, CFAP97, RPS27, DMP1, BTBD3, KDF1, SNX24, IRF4, PICK1, NEBL, PFKFB4, BCCIP, MAP2, SLBP, UBXN11, ARHGAP21, GADD45G, ZNF219, GALM, GP2, GLT8D2, NR2F6, CDK10, RPS7, PPFIBP1, RAD51D, EVPL, SLC71A1, POLD2, GSKIP, NFKBIL1, CRTAM, INSC, CALD1, AMOT, ALDH1A3, IL2RB, ARHGAP15, POLR2F, EMP1, CLDN3, SETD7, SH2D3A, STX7, TUBB2B, UNC13B, ZDHHC13, ZBTB42, OXR1, FRMPD3, TMEM141, SERINC1, IQCN, PDLIM5, CNOT9, KCNF1, SFR1, GYS1, JUP, AMOTL1, CLDN4, MOB3B, CLN6, ANLN, SMCO4, TNFSF9, RNF215, ALOX5, CNOT6L, SLF2, CDC42EP4, PCOLCE, SLC36A4, FEM1C, SERPING1, BCAR1, FAN1, DIPK1A, JMJD6, CLDN7, PPP1R26, RAB26, ASPM, SLC25A22, PLK2, SELENBP1, CDK18, VSIG4, TSEN54, GRB7, PKIB, METRNL, H2AZ2, SPIC, ERBB2, KRT7, CRABP2, CD2BP2, LAMTOR2, LGALS1, LRRC8B, GPRC5A, CLPP, NRP1, EFHC1, GTF2H5, FAM110A, PSMG3, CD79B, MRPL34, HIBADH, CEACAM1, CLDN8, ANXA4, NPDC1, PAH, POLR3D, TMEM45B, B4GALNT3, ZMAT5, USP43, TOR3A, FAM162A, CENPM, VIM, PEX26, FPGS, SREBF1, MRPL28, PRPSAP1, NXPH3, XDH, SPRING1, EIF1, EXOSC5, RABL6, RNF185, TNRC18, SH3YL1, EMP2, RAB8B, SPATA3, MYO6, KRT18, ZFP36L1, COL5A3, LPL, GPHN, CD19, RGS20, FGD3, RAB17, FAM78A, SPINT1, TMEM35B, SGPP2, HTATSF1, EEF1AKMT1, NCKAP1L, NBEAL1, TRAPPC4, NTN4, H1-0, EPB41L4B, FN1, SLC39A8, NXT2, MITF, MEF2A, ALDH3A2, FABP4, EIF2AK1, BANF1, TMPRSS4, VPREB3, NLRP3, NAV3, VOPP1, PARVA, MKX, MED30, COQ8A, FSTL3, TRPV6, BCAP31, ABCD4, MVP, RAI2, TPD52L1, F3, KCNJ15, DAB2IP, RASL11A, WIPF1, GPX2, RAC2, NR4A1, SMARCD1, ACO1, STOM, COA5, SLC35D2, CDC42EP1, CCND3, SLC60A1, CISD1, UCHL1, TMEM120B, KCNN3, SPDEF, DYNLT3, STON2, ELMO3, PRKAA1, ORAI3, COPE, CTSW, POMC, OSBPL5, BTC, SH3D19, PTK7, MAPK4, NLRX1, NXNL2, IRF6, MYO5B, RPS6, ARHGEF3, CPE, SLC15A3, XG, PLIN3, HSD17B10, ITGAM, MILR1, TTLL1, LIX1, IRAK1, TRAF3IP3, TP53BP2, B4GALT6, TBC1D4, PTPRCAP, GCDH, MPC1, ASIC1, RBM22, SAMSN1, PTPRF, DEPDC7, ATP6AP2, CPED1, SHF, TMEM125, ADAP2, PKIG, ERF, TMED3, ATP6V0D2, CYB5A, PSMG4, GJA1, KIAA1217, SCD5, ERMP1, TMEM51, SYNPR, INTS11, JCHAIN, APOE, TGIF1, NENF, DTX4, SSNA1, INPPL1, GNA12, EHF, SDC2, ABHD11, LRIF1, SSR2, HSPB8, TRMT61A, HAGHL, SERPINB8, SLC16A1, PDK3, CD3E, TNNT2, ARHGEF12, COA3, IP6K3, HPN, SMIM11, GSTM3, ANKRD6, ATP4B, BDH2, TMEM171, BOC, RARRES1, C2orf72, PYCR3, ENPP3, CNN3, TSNARE1, DCN, SELPLG, GSTP1, GRTP1, MRAS, PROM2, GALC, DHRS9, TYK2, RBM38, MET, TREML1, PALLD, GFER, SLC45A3, NKG7, MSRB2, RNF13, NECTIN4, KIF11, CCR2, IQCE, PFN2, DEGS1, GCAT, IRAK3, ARHGAP9, CD86, PEMT, PDIA4, AACS, TLR4, MOSPD1, TGFBR3, TMEM131, ESRP1, IFI30, SLC7A4, TUBA4A, TUSC1, SLC25A4, IRX1, PACS1, NANS, LMO7, CD96, MTSS2, CLTA, PDCD1, PBX1, GFI1, LRRC8D, SMCO3, ADGRF5, MMP14, CLIC1, CNIH4, MAFB, LRRC26, TMEM106A, TRAPPC5, ZNF292, IVD, ISCA2

Column: 12864_2022_8406_MOESM6_ESM.xlsx-Milk_related_genes-Pearson_s_product_moment_correlation_coefficients_r_between_lncRNA_and_milk_sysntheis_related_genes_in_JERSEY_CATTLE
Caption: The results of lncRNA and coding genes correlation analysis are shown in Supplementary File **6**  Additional file 6
Genes (18): SPTLC1, UGCG, VLDLR, SGPL1, SLC2A8, PPARG, LPIN1, LALBA, SCAP, BDH1, FASN, LPL, XDH, ABCG2, GPAM, SREBF1, ACSS2, FABP3
